Source: Rummagene, which extracts columns of genes from supplementary tables. Genes are given as human symbols even where the study used another organism, and not in the table's order.

Genes (7): FGR, FOS, FUT7, HCK, IL17RA, IL18R1, TLR4
Column: 41598_2024_Article_74558.nxml-Table_2-Gene

Genes (7): FGR, FOS, FUT7, HCK, IL17RA, IL18RAP, TLR4
Column: 41598_2024_Article_74558.nxml-Table_3-Gene

Paper: PMC11464892
